Paper: PMC6928763
Source: Rummagene, which extracts columns of genes from supplementary tables. Genes are given as human symbols even where the study used another organism, and not in the table's order.

Column: CTI2-8-e01097-s004.docx-0-Symbol
Caption: RNAseq analysis of WBCs from seven healthy donors stimulated with, or without, IL‐3, for **6**  Click here for additional data file
Genes (8): CCL17, CH25H, COL6A5, GGT5, INHBA, MRC1, STAC, TMEM236

Column: CTI2-8-e01097-s006.docx-0-EnsemblID; CTI2-8-e01097-s006.docx-0-Symbol
Caption: between SLE and healthy donor whole blood cells (WBCs) by RNAseq analysis (Supplementary table **8**)  Click here for additional data file
Genes (30): ANKRD22, ANXA3, APOBEC3A, APOBEC3B, BATF2, BCL2A1, C1QB, CCL2, CD274, CEACAM1, CLEC12A, CXCL10, DLGAP5, ETV7, FFAR3, GBP1, IFIT1, IFIT2, IFIT3, IL1RN, KRT72, KRT73, PDCD1LG2, PEG10, PLSCR1, RSAD2, SERPING1, SIGLEC1, TNFAIP6, TNFSF15

Column: CTI2-8-e01097-s005.docx-0-Symbol
Caption: of < 0.05, and ≥ 2‐fold change in gene expression as thresholds, there were **7**  Click here for additional data file
Genes (10): CCL13, CCL17, CCL7, CD1B, CH25H, CXCL5, HSD11B1, MMP10, PPBP, STAC
